Paper: PMC5037345
Gene lists read by software from the paper's tables and supplementary files (Rummagene). Names were converted to human gene symbols, whatever the organism studied; row order is not kept.

Column: JGP_201611625.pdf-4-Gene
Genes (8): KCNA2, KCNA4, KCNA5, KCNA6, KCNB2, KCNA7, KCNA3, KCNA1

Column: JGP_201611625.pdf-11-Gene
Genes (12): KCNH2, KCNH1, KCNC3, KCNQ4, KCNK9, KCNQ2, KCNN4, KCNQ1, KCNA2, KCND3, KCNA1, KCNB1

Column: JGP_201611625.pdf-11-Unnamed_0
Genes (7): KCNC3, KCNN4, KCNQ1, KCNQ4, KCNH1, KCND3, KCNA2
